Source: Rummagene, which extracts columns of genes from supplementary tables. Genes are given as human symbols even where the study used another organism, and not in the table's order.

Genes (25): SLC8A1, KCNN2, MYOM2, DMD, GJA5, ATP1A2, LDB3, PYGM, CKM, ACTA1, MYH7, FHL2, CASQ2, UCP2, RYR2, ERBB3, MYL3, COX6A2, IRX4, ARG2, PDK1, DES, MYL2, TCAP, NRAP
Column: 204_2018_2170_MOESM1_ESM.xls-Tabelle1-Unnamed_0
Caption: Supplementary material 1 (XLS 471 KB)

Genes (1144): CDH18, ZRANB1, GLB1L, C11orf24, ADM5, PDZRN3, TMEM273, UQCRQ, ZNF347, GPS2, OR2H1, AR, SDCCAG8, ERGIC3, TPGS2, FSD1L, PPWD1, FAM107B, TRIM11, HBD, C2orf78, PDLIM4, SLC11A2, SENP2, POLR1F, VASN, PRMT9, MOAP1, NSD2, LAIR2, NPY5R, ZFYVE16, SNTB1, ZNF283, ZBED5, TTC8, CTNNA3, ASS1, ANGPTL2, PLET1, EIF2S1, MSMO1, DCAF15, POPDC1, CDH16, HYOU1, DCD, BZW1, AZU1, N4BP2L1, TTC27, SLCO4A1, NR2E1, SLC27A2, CMTM5, TCL1A, USP53, KRT3, NRAP, MYO1B, ABCB6, F13A1, PIGY, MTX1, PRPF4, DEFA1, GOLGB1, TRIM2, RGPD8, ZNF705G, LMNB2, NIBAN1, LDHB, ARPP21, PRDM8, SYT17, GAN, SLC75A1, LUZP2, CAPRIN2, GLB1L3, SGK2, AKR1A1, PNPT1, FAM221B, PSMA5, RHOG, NT5DC4, TFR2, CENPU, KCNS3, FGF12, BRF2, PRR5-ARHGAP8, CARD18, FPR2, NECAP1, FAM149A, HEATR4, CDK6, KIF5B, AGR2, XPO6, DCLRE1B, DIP2A, RSPH14, WDR6, PI4K2B, ARHGEF37, ATP10D, MCM8, DBT, SCN9A, FBXW10B, FETUB, BTBD8, NRN1, GSTM4, MRPL45, AKR1B15, CTDSP2, SLCO2A1, GIT2, TANK, XRCC4, MOCS3, FAM221A, PAPSS2, DEFA3, SPATA31A6, ANKRD40, MSR1, KRTAP26-1, IRS2, SUGP1, NGDN, ZNF655, CCDC60, FAM186A, UGT1A7, REM1, MAB21L3, KRTAP12-1, CLIC2, CD36, PRAMEF11, CYB5R5, SYNJ2BP, ETV5, OR7C1, UGT1A8, HRG, NEK11, MGMT, PRPF18, LSM12, PDE8A, CCNDBP1, NAA16, RFESD, WSCD1, ZNF594, LANCL1, FKBP1A, POP5, SPATA7, NRXN3, SPHK1, INHA, QTMAN, PRSS58, E2F8, EXOC3L4, DNPEP, ELP6, MYCT1, COX4I1, LRRC17, ZNF729, SLAIN1, LUC7L2, LIPI, TNMD, MS4A15, SERINC3, CCDC77, CUL4B, FYN, MYL12A, WASF1, CAB39L, ZNF391, SNRNP200, GYS2, DAG1, CPA6, CLEC4A, RBM3, SCPEP1, COX10, NT5C2, TLL2, TP53AIP1, PTS, AMIGO2, DUT, SDAD1, TRIM25, SLX4, DMKN, NEMP2, TIMM23B, LPL, SEMA6A, PPRC1, MROH8, TEX264, GPR52, FREM2, NEDD4, BLID, DBNDD1, KLHL8, GOLGA8A, SLC16A12, ZNF236, NOTCH2, DCK, CDK4, ADGRL2, SLC39A6, TMEM219, METTL27, SGSM1, HDAC8, HLA-DQA2, ZNF276, ATP6V1A, CD40, PFKP, CPT1B, PSPH, CYSLTR1, VASH2, CLEC10A, SPACA3, GTF3C5, NOL4L, RPS26, TFCP2, ARL17B, RNF128, ADGRE2, TACR2, ANKRD37, STAT1, ABI2, VAV1, BTBD2, COPS2, PMM1, PTCHD4, RHBDL2, GSTP1, CHCHD1, TLL1, CISH, RFC5, CNTF, BOK, TCEA3, UNC5B, MITF, TUSC2, MMP8, ABCD2, LPIN2, GOLGA8M, PABPC5, RNLS, RPS29, PRDX3, CLDN23, ST20-MTHFS, LTB, TMEM139, TTLL1, ATP5F1D, TXLNA, ALG1, PEX11A, HIGD1B, SDE2, GPR37L1, RPL28, PILRA, CDH5, RASA1, CEP250, GARNL3, PELP1, BIN2, SCAND3, C1QL3, IGSF10, POLR3G, HCN2, PHB1, TIMMDC1, PTPRN2, SLC25A37, CASP9, PRR23E, USP28, TARM1, SLC35E1, FAM209B, TRAPPC4, SMPD4, ST6GALNAC2, HNRNPDL, TRAP1, SFTPA2, FBXO24, SH3D19, CIMAP2, DZANK1, RCC1, THOC5, ATP6V0D1, FANCB, RBM24, RDH12, KIAA1614, SLC43A2, ZNF555, SND1, TRIM59, BBS5, CEP112, ZNF280D, RABEP1, ZNF625, TGIF1, FMC1-LUC7L2, SLC2A10, ACTA2, PDCD2, DUSP9, WASHC5, LILRB3, SPRR1A, ICAM1, MFSD1, ANKRD65, DCP1B, KRT6C, UNC80, RBM34, IARS1, WNT2, VPS8, SPTSSB, SUMF1, PTCH1, KRT71, DAOA, NHSL1, PLAG1, PCSK6, RGS7, CAMKK2, SPATA22, RHBDD1, ELOA, KLHL7, AKR1B10, STK26, TMEM51, NFATC3, PHF5A, EMC3, CCND2, HKDC1, ANKRD53, SAT2, MEP1A, PLP2, PACC1, SH2D1A, NUCB2, ZSCAN29, SYS1, SYT2, RANBP10, TPI1, SLC5A12, RASGRF1, SERPINB2, CFAP69, CD300E, PPP1R15B, CCNK, TMEM163, RFPL4A, PDHB, GALNT6, PDILT, ASB11, VMA22, DYNLL2, TBX19, HID1, SLC44A2, ZDHHC19, SIRPG, PSMD10, MTX2, DNAJB14, MAGEA2, EYA3, ANKIB1, TRIM10, PDLIM2, NR3C1, IL4R, NEK2, WDR47, EPHB1, CPLANE1, NRIP3, NR5A2, DSC1, CLPSL1, RTN4IP1, BCL2, SLC38A3, DVL3, GPHA2, LANCL3, CD99L2, APCS, FAM199X, PITPNB, NTPCR, METTL6, HERC3, MAGEA2B, PLAUR, NRXN1, TMEM120B, GYPC, GNAI3, ETV4, RBP2, MTO1, ENTPD6, GSPT2, UCHL5, ARHGEF10, ATP1B4, FUT8, AQP7, CXADR, ZBTB26, AGBL2, GDF10, TSLIG2, SPIN2B, PGAM1, OR10A5, RAB42, RGMB, SCN7A, MGP, CAMK4, SEC62, ABHD4, PPP5C, GABRB3, KLK14, INPPL1, PADI2, SLMAP, GNAT3, UFSP1, ELANE, WDR55, CCNYL1, MROH7, PSME3IP1, VXN, AIG1, PTTG1, SSTR1, DRG1, MSMB, CEACAM20, BAP1, CST3, SLC5A6, RPL36A-HNRNPH2, CLRN2, MMP13, ASB16, SLC45A4, DDO, KATNAL2, TBC1D30, TP53TG5, GOLGA8O, DEPDC5, CUL5, PRSS33, GNE, BLOC1S5, CALHM6, ESRRG, WDR26, RBMX, MMP2, TENT2, HOXC5, NPY1R, RIMKLB, PRAMEF5, GNPTAB, CHST15, ZNF93, RPSA, PRPF8, SFTPA1, SLC26A7, SLC35E4, FUCA1, PAQR6, MOGAT2, TTLL10, CA14, RALYL, CPT2, MCRS1, TNNC1, CCM2L, KCNMB2, GOLGA8B, AGMAT, ABRA, ILK, METAP1D, JAKMIP1, NSUN6, OR13C8, GOLIM4, MYO9A, EIF5A, GNAT2, GOSR2, IL23R, HTR3B, PSENEN, PPP1R15A, CFAP53, SEC24C, RBM15B, REP15, TGFBI, PGR, PEX13, TMEM70, SOCS5, ITPKB, MYOZ3, NUGGC, ZNF697, DPY30, METTL9, ZBED2, CHRNB3, ATAD3B, DHRS12, CFAP210, ACBD7, RLBP1, RFPL4AL1, SLC17A6, REG1A, CAMK2B, ATP10A, KPRP, ENOSF1, BCAR1, WARS2, SLC7A7, IP6K2, BSPRY, PLIN4, PRDM5, PM20D2, RBFOX3, C16orf95, POLR3A, CNOT6, P2RY10, WDR3, GOLGA8K, ENTREP3, CCDC88B, SPRTN, TMEM192, F11R, KIF21A, TAS2R13, FAM124B, PEG3, CYP27B1, CRISP2, CEPT1, PDZK1IP1, HECTD4, ITGA11, CRTC3, TRIM29, SSPN, CANX, GCC1, ANKS1B, ORAI2, TMEM102, ZBTB7C, OSTCP2, DDX50, RBFOX1, GFRA2, EMILIN3, CHD4, ACP3, MTSS1, OVOL2, RITA1, FKBP11, RXYLT1, HNRNPH2, IRAG2, CDH12, SMIM17, SLC4A1, MKRN2, DCLK2, RAB1A, FAM131A, BMPR1A, INTS9, TMF1, YTHDC1, XYLB, POLE, HPS1, R3HDM2, ETNK1, PGK2, TRIM14, ECHDC3, GRPR, VIL1, AIMP2, FGF6, GLIPR1L1, APOB, TLE6, DDX55, CAPS2, DAGLB, GSTM5, ATG16L2, AP4S1, PGBD4, TNRC6A, NR0B2, TSC2, MYL1, PPP6R2, ARMC7, SSMEM1, USF2, LDHC, NOL12, PPARG, FAM120C, BAK1, GDF9, SLC7A6, ZNF79, DNASE1L3, LCTL, DZIP1, CDCP2, MAB21L1, AGBL1, RPL13A, PRAMEF15, TMEM106A, GJA5, POLM, KLHDC2, TMEM79, PRKAR2A, KERA, GRAMD1B, ESM1, CHAF1A, MYL3, RBM23, PELO, USP8, SNRNP27, RPAIN, CACNA2D1, HBB, GBA1, UBR5, MTDH, PCLAF, TTC7B, IFIT1B, TCTA, JAML, SLC52A1, TMEM63C, MUTYH, COQ10A, WDR13, OVOL3, HSPB8, METTL1, ETV1, SFSWAP, SCHIP1, ZMYM3, C7orf33, OGDHL, PYCR2, BAG1, CHSY3, TMEM38A, KLHL10, HLA-DMA, EML6, GSTCD, UNC119B, CHRM5, TRMT61A, LYPD5, ADCY5, ZNF785, TMEM45B, ZFAND6, FRMPD4, EBP, ELOVL6, DMRTC2, SCN2A, CALD1, CDKL2, PPCS, MEGF8, EPHA4, FAM216A, FNDC3B, OSR1, ZBED3, ATAT1, MAGEA1, TBCD, KIF3B, HEBP1, MAP3K3, PCMTD2, ABCA9, HADH, NMNAT1, ERI2, DEFA1B, ATP2C1, ZNF7, ARV1, PDE9A, IST1, GLRX3, SMG7, MAML1, IFNGR1, OLFM3, SMOC1, CD79B, KCNJ6, SAP30BP, CSF3, MOGAT1, PHLDB3, ABCG1, PCGF1, TECPR2, TM9SF1, TNFAIP6, CSF1R, NUFIP1, KIAA1549L, HCRTR2, NUPR1, APOC3, BBS12, B4GALT3, SYDE2, HHIPL2, NMB, STK32C, LRP11, COPS7B, ESR2, UBXN10, LYSMD4, LCAT, LAMB2, MCM4, TMEM14A, DRD3, ACTL6A, SPTBN4, ATP6V0C, ARHGAP11A, PRIM1, PIP, FAM168B, PHC2, NR1D2, CLHC1, BOLA2, ABCC3, CHEK1, PRAMEF6, HSPA8, ZMYND19, PIMREG, TFPI, PHOSPHO1, FTSJ3, OR56B4, DYNC1I1, TMEM127, PDE6G, ZNF684, DRAM2, NR4A2, BIRC7, SAR1B, CEP192, MUC20, CRISP1, PSMB6, ERVFRD-1, EIF3K, PHLPP2, GSTM3, ZNF436, ZNF365, CAMK1G, FCF1, RC3H2, PRAMEF4, TTC14, PSEN1, GSPT1, DBF4B, PCNT, SFMBT1, CXorf38, TP53I3, INVS, MORF4L2, PRKN, ADIPOQ, HAS3, HLA-DOA, MTHFS, TMEM266, CA9, GPAT4, TDRKH, RPTN, ALDH1A2, SMC6, CACNA2D2, ZC3HAV1, PLPP5, POT1, CYRIB, SCOC, TRIM74, SCAF4, ADAT2, TCEA2, KIF14, GRIK1, PLS3, BCL6, GLT8D1, PRUNE1, DNASE1, RBMS3, DMRTC1, GPR171, SLC49A4, GPI, FITM1, HTATIP2, GDPGP1, STX3, ZPBP2, JADE3, CNGB1, TNPO1, SLC39A9, REG1B, SLC31A1, UTY, FOXD3, IQCF1, OR8B12, TEX19, UCHL1, SLC60A1, CLEC2D, AIFM1, PLA2G4C, HSPB7, BCAP29, MED10, ZNF471, ARHGAP30, CCL28, TCEAL7, NDST1, PCCB, CRYZL1, PDZD11, TRERF1, PIGZ, BEAN1, LIMCH1, CSN2, CDC14A, ENTPD1, UBE2U, PCIF1, ZBTB8A, ASIC2, MATN1, EPB41L5, NSA2, FOXI1, DRP2, QDPR, OTUD3, DDR2, GYPE, LIG3, GEMIN8, SMPD2, C15orf40, TRIM63, EIF3E, LY6D, OS9, ADCY6, PTPRG, NUDT19, TFAP2D, NDUFS2, CCNL1, GOLGA6C, RSPO2, SPATA45, IZUMO1, OR10C1, POLR1H, BTBD3, DMRTC1B, MRPL9, HGSNAT, ZDHHC2, SPATA20, RPS2, IGF2R, NSMCE3, RIMS3, SEC14L3, NLGN3, ZNF99, WDR91, CERT1, KIAA1328, ANGEL2, MKRN2OS, KCNH8, PCMTD1, INPP5B, GPRASP3, OLFM2, TMEM234, MPPED2, DPCD, DNM1, HSCB, FAM3B, NAA40, CIBAR1, UBTD2, CHGB, ZNF518A, KRT37, PDE4DIP, STKLD1, CORO2A, ADAMTS15, NOX4, DUSP6, UGT2A3, USP19, GLB1, SERPINA1, MCU, NTNG2, GOLGA8H, CCNL2, G6PC3, SLC43A3, RAG2, ASCC1, ST6GALNAC3, PCYT1A, FCHO2, TENT4A, ECT2, NEB, MORC2, SERPINE3, AKT1S1, LYPD6B, PAX5, ACVR2B, FBH1, MRGPRX2, PRKCZ, CD96, KLF12, TKFC, ZSWIM3, KLRC4, L3MBTL4, KLRC2, CD200, PIK3AP1, DPP9, H4C8, GK5, LONRF3, RABL6, UBQLN3, STXBP6, NR1H3, XRCC5, GMDS, POLB, KRTAP3-3, MYO15A, KLHDC3, CFAP36, ARPC3, QRICH2, CARD10, BTD, SUFU, SMCO1, TSHZ3, YY1AP1, PLEKHG2, BTN2A2, SPIN2A, SCN3A, NTSR1, ARL10, KDELR3, MPPE1, TAL2, FPR3, ZC2HC1A, GLUL, PRAMEF20, CDC25B, SERPINA10, POLR3H, LRRC74A, TRPC5OS, EEF1B2, ZMYM1, ZNF705B, CKMT2, DQX1, P2RX3, FCRL2, STON2, TBX22, HDAC11, VAT1L, RAB4B, DPF3, LMO2, VPS26A, PMPCA, TRIM73, TUBGCP3, CCDC158, AK8, PDLIM1, ARHGAP11B, CRYBB1, ALDOC, GNB3, CPSF4, CCDC152, TTC5, CEACAM19, MED14, PRAMEF9, SLC16A14, CD320, SLC30A3, GRSF1, PINLYP, CHM, ATRAID, CCDC40, VPS50
Column: 204_2018_2170_MOESM1_ESM.xls-Tabelle1-Unnamed_7
Caption: Supplementary material 1 (XLS 471 KB)

Genes (2444): CHCHD3, GCNT4, ZNF45, IL10RB, GAGE10, OSGIN1, BICRAL, PXK, RAB34, NSD3, CSNK2A2, FLG, DCTN6, PLSCR4, TEKT2, CNTN1, ATF7IP, IDH3A, ABI3BP, AFG2A, MTHFSD, MGST2, GPR171, TCFL5, HYCC2, POGLUT3, CD72, CC2D2B, OAS2, MUC22, DCC, USB1, BTRC, ERAP1, MIP, ANKRD13C, ADCY1, SPINK9, SNRNP40, PPDPFL, MR1, KCNIP4, RRAGA, MET, METTL1, MT4, EBLN2, NELL1, LAMB1, RPP21, EPB41L5, PLEKHS1, ASB9, MEIS2, CDV3, GSDME, ZNG1B, CAPN5, NBN, NKX2-2, EXOC3, NUP98, ROPN1B, SCGB1D4, RNF212, SUZ12, TTC7B, HTR2B, C8A, VRK1, CACNB2, CIBAR1, TRPC4AP, RPRD2, SLCO1B3, DRC1, BOLA2, FOSL2, PPIL6, HOXB3, CD300A, RD3L, RNF208, ENPEP, LIPJ, GSTO1, PLPP3, NRIP2, CST11, DENND2B, TNRC6B, NSMF, AGPAT4, KDELR1, TRPM7, ACSL4, GZMK, PPP5C, CHRNA4, BRAF, GTPBP4, AGA, BOD1L2, WBP11, CRB1, SERPINC1, PADI2, CD36, H3C6, SUV39H2, EOMES, LAMA2, ADA2, DGKH, MSN, UNC13D, GFRAL, NEB, PLCL2, PPRC1, BDH2, RRAGB, PNRC2, CEP83, FAM167A, HOOK3, SETDB1, HSF2BP, SSX5, ZFAND3, TMEFF2, COMMD5, KCNAB2, EXOSC9, FAM111A, CBR4, RPE, POLR2B, ANAPC15, FBXO8, ROPN1, ZDHHC6, TMPO, UBE2J1, RGL1, PCDHB8, RAB17, SYNPO, GJC1, RNASEH2C, EPM2A, RAD51B, GFI1B, USP33, KIF26A, WDR46, THRAP3, DSG2, ARHGAP21, DSC1, RBM15B, PDE7B, GDF6, STK32A, ZZEF1, USP28, RECK, MSMB, SLC6A13, NAA40, ASH1L, SSU72, DHX15, WDR76, SFPQ, CLDN15, MOB1A, POMT1, DIP2C, DLGAP4, ADGRB3, SPATS2L, RANBP17, KCND2, HYI, TAS2R8, ALDH6A1, SHOC2, BRINP3, PDCD6IP, ARMS2, ESYT1, DACT1, TAF15, TSHZ3, C5orf22, RAB19, BCAP29, EBF3, HARS1, VMP1, DAPL1, DDI2, SIDT2, GTF2H2C_2, TMEM140, TAGLN3, PRR3, DTHD1, GLRA1, PSME4, ATXN3L, OR5D14, NAP1L1, PSG9, DUSP15, TGIF2LX, RPS8, SLCO1C1, SLC25A10, USP5, UBE2I, PRSS58, HDAC8, PCDH8, TNFRSF14, SPATA12, TACC2, CNTN6, CAGE1, ADGRF1, RPS4Y2, MNDA, RBM24, UGT1A7, ADAMTS10, WDR55, GPC1, P2RX3, ZFAND1, TNNI3K, PEG10, RTP1, H2BW2, ATP5MC3, CRYZ, GABRA1, RPF1, B3GALT1, NXPH1, PTCHD1, MYH1, TJP2, RNF183, ENPP5, SLC2A14, GIT2, MMRN1, CCNJ, ZDHHC11B, RABIF, ALDH1A3, PCDH10, ZNF844, LINS1, KIAA1143, NFX1, FCGR1A, YPEL2, MUC20, UBE2B, GIGYF1, TPI1, MTRF1L, ATP6V1D, HADHA, DIO1, VPS26B, HTR1D, NIPAL2, SOBP, ZSCAN2, PCDHB13, CREM, APC2, ZFP30, SLC22A31, PIK3CA, FAF1, CADPS2, POLR2M, NR3C1, SLC10A3, HIF1A, MINAR1, GSDMC, DYNC2H1, NOA1, RAB31, LRCH2, MPP1, HECTD2, OPN5, C4A, NFIB, DHX35, MND1, LPIN1, REV1, DMXL1, COX6C, TMEM245, HPGDS, IGFBP1, MINAR2, TBX10, GDF5, RIMS2, HES1, BRMS1L, DKK2, OGFOD1, RNGTT, FDX1, ZNF664, EEFSEC, UTP14C, PPFIBP2, RGPD6, LMO7, ZNF626, EBF1, ZP1, FRMD3, FGF21, CFAP61, FAM89A, ZNF93, POLR2I, BMPR1A, TMEM106A, ARMCX1, EPG5, GABRB1, PTPN12, TMPRSS11D, RAP1GAP, ISL1, PDPN, LRRD1, CCSER2, FARP2, ATAT1, FAM89B, BCL2L13, CDC73, RNF130, CFAP210, MTFR1, PLEKHA8, GLIS1, ADAD1, RIGI, RAD17, CNTN4, ATXN7, ZNF280B, POLR1F, GLI2, PSMD13, KCNMB1, FOXD4, BCAT2, GPR55, TENM2, PALLD, MBLAC2, PPP4R4, GRM1, MFF, ARPC3, RAB38, DCHS2, UTP6, C1orf174, YAF2, GIN1, YY1AP1, OVCH2, MYBL1, SDR16C5, PRSS37, CCL3L1, RPS12, ZBTB24, SNAP23, RANBP6, PRKRA, APC, TRDN, ADAMTS18, FBXO15, SPIN3, XPR1, MTREX, TMEM196, PLCH1, C1orf210, CEP170, HBEGF, RAB41, MARVELD3, NDUFC2, RAB10, GIPC1, FGFR1OP2, MTCL2, XIRP2, SBF2, HFE, TCEAL8, TWF1, CHMP1B, IL19, NR5A2, RASGRF2, CCL5, GALM, DHX33, C19orf25, TXNRD2, GSDMB, CSRP3, CNST, ZNF236, GAD2, ADSS2, ARPP21, FAAH2, C7orf33, SPMIP5, RABL3, IRGM, GPR22, ACSM2A, DISC1, ENO4, RUVBL1, LPA, SORBS2, HMGN2, NSMCE4A, NKIRAS1, TSPAN4, P2RY12, PSMB9, JRKL, KCNA10, MTR, EXOC8, TBX21, PEX19, RTTN, IFIT3, PKIB, IGSF23, B3GALT2, RSAD2, CLNS1A, OXGR1, LMTK3, GATC, CLOCK, TMEM114, PRUNE2, GPR33, ZNF816, PRAF2, SPATA31F1, BABAM1, SH3GLB2, PSMC6, TBX1, RNF182, LRRC18, MALRD1, SCGB1D2, SEC31A, NDUFC1, OLAH, RNF43, FAM168B, SEPHS1, ERI1, SLC29A3, FGF9, MAP3K13, PIWIL3, TOMM20, CEPT1, DKC1, MRPL22, RASA1, FBXO27, ZNF587B, TGFB3, SPG21, PHOSPHO2, SLC35G1, CHPF2, TMEM62, CLIC6, SPAM1, TLR1, B3GALT6, CHRM5, PDE6A, ARHGAP11A, ZNF24, UROS, RGPD1, STRN3, ABCA2, CAMSAP2, INTS6, LINGO4, ADCY2, IL1RAP, FCAR, RPAP2, INPP5F, DUSP22, PBX2, ACOX2, CST8, TCHHL1, ZNF662, HYKK, TRPM6, NXPE3, LRRC30, CETN3, TGIF2LY, MITF, NPIPB4, LARS1, DENND1B, ACIN1, GPR155, CACNB4, VAV2, KIF19, TCP1, ATP9B, NEK10, MEIG1, CLDN18, OR52L1, PABPC1L2A, SUSD3, LPXN, PI15, CD53, KHDC4, ITSN1, SPATA18, DIAPH3, ADRM1, SC5D, CLCN2, CGNL1, ZNF71, CD180, ST3GAL1, CAB39L, NABP1, WDR83, GNG8, IL31RA, CDK1, UBXN4, DDB1, MAB21L1, TRPC5, ADGRL2, TAPT1, NSRP1, C1QTNF9, LARP4B, NCR3, GAS2L3, CLTCL1, CEACAM7, LRRC41, NCOA4, SLC35A1, RPL8, TLR5, DCP1A, BTLA, KLHL23, TCEAL7, TARBP1, BARD1, MAGEL2, CD96, TMEM59, TSPAN8, SMARCA2, URB1, NR1H3, LIMK2, AURKA, YEATS2, CAPN1, ATP5MC1, ANK3, PANX1, ABHD17B, ATP2B4, ESYT2, DIAPH2, FOXD3, OGDHL, S100Z, GINS1, TNFSF11, IBTK, PABPC1L2B, C5orf63, MS4A3, PIP5K1B, ZFAT, AEBP2, SLC40A1, TXNDC5, SEPHS2, BRS3, MEIOC, FAM13A, PFN4, UGT1A8, MAPDA, CD2AP, CTNS, ARMC1, ARL9, KCNN3, TAF4B, H1-1, ANG, PSMB10, PDLIM3, ZNF708, STARD13, NELL2, CEP290, LUZP4, SSTR1, DYSF, ELL, B3GAT2, KDM6A, PRAME, NXNL1, ARHGAP10, TMEM202, ASAP1, CACNA1E, SLC2A3, MEOX1, MARCKS, SPATA17, ZP4, LRCH1, RBP7, MTERF3, LUZP2, BORCS8, PPCS, MAP3K7CL, TMEM150A, H1-2, EMILIN2, FBXO25, NAA30, DR1, MSANTD3, CCDC149, ME3, PFN1, STK3, CLIP4, MVK, PCGF1, TECTB, CALB1, ATP5MG, PPP2R5E, DNER, ANKRD12, SLITRK5, BCL11A, SAA2-SAA4, SAA4, HEXD, CNKSR2, RAB6B, MTF1, HBP1, NAA10, PLEKHA6, USP43, RAB36, ACVR1, SCML4, SYNGR2, SLC13A3, IKBKG, SPIDR, HMCN2, BOD1L1, LYSET, SGCB, AKAP8, GLCE, SSX4, FAR2, VIP, PRPF6, PDZD2, MVB12B, RNF222, AHSA1, PTPRM, MYADM, COL13A1, DENND1A, ADGRF3, RGPD2, FASTKD3, CDC50B, CAND1, RIOX1, CD1D, PGGHG, MAD1L1, ZHX2, SMC4, DOCK7, NR1D1, MAPK10, ZNF697, PRKCH, NR1I2, SLC25A21, SDAD1, CCL3L3, IZUMO3, GCM2, RAC1, DCUN1D1, ALG11, XDH, C3orf38, INO80C, CRYGA, RBM4, EPN3, MIS12, TBC1D7, ENDOV, CABYR, UEVLD, NYNRIN, TBC1D22A, SUMO1, WDR87, AGER, MYO1H, KAT6B, AADAC, CCNY, UGT3A1, SSTR3, TBC1D12, RCOR3, RARB, CLDN20, CNGA3, CTTN, LNP1, USP40, SPIRE1, GPS2, STMP1, ZGRF1, TTC17, CCDC146, TMEM145, SCGB1D1, POT1, YTHDC1, MMP3, ITFG1, ABCD3, STMN1, TRIM52, RHD, CEP19, ASB5, UNC119B, OPN1MW2, ZPBP, COL4A4, PPP1R1C, FGD3, GLB1, GSTA4, VLDLR, SLC17A5, LGR4, SBSPON, PTGES3, METTL23, SYT16, TRIM37, MROH2A, NRCAM, MEP1A, CYP1B1, OR13F1, WDR73, ZBED6, ZMYND19, TCEAL9, IGSF3, BCL2L15, DEAF1, LCNL1, ZNF850, RAN, FHIP1B, VCF1, TLN1, EVA1A, CALD1, SLCO3A1, PGRMC2, SERPINB8, COL25A1, RETREG1, IMMT, ALDOA, TMT1A, KIF6, ARMCX5-GPRASP2, MCPH1, ENOSF1, UBXN10, OLA1, SMN1, CARMIL1, PCM1, TOB2, PTGR2, SLC28A3, CCDC92, MORF4L1, ASPH, EGR3, ANKRD45, MAGI1, DHX36, RPL10, SIRPA, ZNF106, CLPTM1L, SMKR1, ZNF521, AGO1, DDX46, TMX3, DYNC1LI2, RTP3, HEATR3, PARP9, TRHDE, TSSK1B, UNKL, TBCK, MFAP3, CCT7, RPAP3, PTPN21, MYD88, SASH3, ADH6, PIGW, HAAO, CFAP418, GPR87, WNT6, LAYN, MOSPD3, OCIAD1, FRS2, DENND6A, THRA, CLEC4G, TAS2R19, PLCG2, SLC2A9, CEACAM1, COQ5, S100A16, MRM2, CIAPIN1, CLXN, EDNRB, SAMTOR, IZUMO1R, CENPS-CORT, DHX29, VAMP7, WDR44, SMARCA5, SNX17, GEMIN2, CEP97, QPRT, AS3MT, CEP128, CCR9, PLOD3, BTG3, AKAP7, SMC6, PLK3, ADGRF5, SLC25A1, TUFM, PDE4C, SAE1, SND1, REG4, GMCL1, ZNRF1, OTUD5, PARP15, NCF2, AMT, ARSF, CHCHD4, TFAP2A, FGA, SLC2A8, VPS35L, FUNDC2, MTERF2, ADAM12, SIRT3, CDKN2C, SEPSECS, ATPAF2, SH3BGRL3, IGDCC3, ING1, JADE3, AGXT2, IFI35, COL4A1, L3MBTL1, IL17D, ARHGAP18, CHMP2B, LIN7A, EXOC4, NDUFA13, MKRN3, SMIM7, PSME3IP1, DENND2C, CDC37L1, FPGT-TNNI3K, REEP5, NT5DC3, SLC25A46, TRMT2B, PASD1, FCER1A, FARSB, CTTNBP2NL, MTMR1, KDM4C, EFCC1, PRKG1, TMSB10, BMP2K, PTTG2, BPY2C, SPATA24, FNBP4, ADAM9, DOK4, ZNF281, ORC5, HNF4A, SIGLEC14, EPHA6, RPL35A, NCK2, CEP89, ODAD2, RPL38, GRIP1, GARIN5A, RELL1, TAF11, HSD17B3, ARHGEF12, ALG9, CNTRL, PNKD, GALP, FATE1, GABRG2, HHIP, UNC5C, TP53INP2, KTN1, KLRF1, DKK4, MRPS15, KIF23, CMYA5, CGREF1, OR10A6, CETN1, RARS2, STX5, DCUN1D3, SEC62, PLD6, L3MBTL2, PRPS2, SMAD1, MAGEA9, PCDHA2, FAM234B, OR13G1, ZNF619, ADRA2C, DSG4, CDKN2A, ZNF197, NDUFB3, GPSM3, PTGES3L, CEP43, ULK2, CLEC5A, ADAM18, FST, SYNE3, CD79B, PCMT1, CANX, PDE10A, AAGAB, FASTKD2, EDARADD, ERVW-1, WASHC5, MYSM1, C17orf75, DHRS2, RHOF, GOLGA8H, ZFC3H1, CARHSP1, CNMD, FLT3, GLOD4, CTDSP2, BPY2B, TMOD1, CBARP, GMFB, BCL10, SESTD1, MS4A15, SBNO1, NINJ1, SMIM19, DNAAF11, DQX1, CIZ1, C10orf120, MRPS14, NCKAP1, RNF114, HARS2, ARAF, GK, CARTPT, GNPDA2, UGT2B17, MED23, ELAVL2, CCDC181, BACH1, HCK, RET, DEFB132, SLC61A1, SEC24B, PDIA3, FBXW2, ARLN, FIGN, BNC1, ALDH1A1, CEP63, SMARCD2, H3-3A, EGLN1, ZMYND8, ZNF639, MINDY3, ZNF300, SIRPG, OLFM3, SGO1, SYT2, ATP13A3, SHCBP1, UTP23, PAXBP1, NCALD, ARHGEF7, BIVM-ERCC5, LDB3, ZNF654, NDST3, ARL14, MSH4, TBX19, DIPK2A, GTF2H2, TEX13B, BCAS4, TFDP1, TSNAX, MLX, AVPI1, VAMP3, TWIST1, SLC44A2, MED12L, ARHGDIA, PLET1, GABRA6, FNTA, MRPL16, NRN1, USP6NL, ELK3, SHROOM1, UBASH3B, SDE2, EFCAB14, KDM5C, ZNF253, TAF1C, SLC16A12, DSG3, WDR47, ZC3H8, FBXO21, NCBP3, CD226, RTL8B, PKP2, NCAPG, ZNF827, GLB1L, MSRA, EIF4A1, HINT3, TBXA2R, TMPPE, LRRC31, BRD4, AKAP14, ZDHHC24, VAMP5, CSN3, C11orf91, LHX4, ATP1A4, RAB43, SAP18, LPAR4, DYNLT4, TXNL4B, DCAF15, SLFN5, MYH6, PALD1, MAP4K3, CHN1, GPR135, ZNF391, CLIC4, DBT, ZNF486, PCDH9, RPRD1B, CELF6, ARHGAP12, NAGPA, EMB, ELOVL6, GPN1, FAM149B1, COMMD8, TRAPPC13, APOBEC3H, ARB2A, MTBP, PON3, ZNF880, BEST3, DOK3, SCN9A, KPNA3, GPATCH2, RPL5, TMEM115, RWDD3, SERPINA12, DCTD, DCN, SLC22A2, REPS1, CTDP1, NRXN3, STEAP2, ZNF780A, CRNKL1, MMP12, ZNF90, PYGO2, ZNF841, KLHL21, SLC16A14, ATP5IF1, GXYLT1, NLGN1, WSB1, VPS26C, PMP2, RPS6KA1, BST1, CYP20A1, TIMM50, GTF2H2C, FOXRED2, ARSJ, ALB, MED21, CEP250, CHST5, ZMAT4, HAVCR1, UBXN1, SLC35C1, GNL2, WASF2, SCN7A, STAP2, SEC11C, CRYGB, RNASE6, DNAJC10, FLNB, CLIC1, KIAA1217, PTK2, ATF6, FOXN3, C2, MIMS2, CREB3L1, ARHGAP17, PHF12, TMEM218, WIPF1, CALML4, ATRIP, CNTNAP4, LRRC75A, SNX22, CRISP1, LEPROT, LHX1, NTM, KCNU1, ATP1A1, MYH4, CASP9, SLAIN2, EPAS1, SHANK2, MAPRE2, DND1, ARHGAP24, AFF1, CCSER1, NID1, PABPC1L, SSX7, MAP7D3, WBP1L, TMPRSS11F, FMR1, SOCS2, LIMCH1, WASL, CLDN16, RARG, CTSD, SNX16, DOCK11, RERGL, ZC3H12A, MEF2A, MBNL2, BAG5, TAT, RPUSD4, LANCL3, PLEKHM2, ACP6, HOXA9, NIPSNAP2, DAZAP2, CNTLN, SHC1, RASA2, UGT2B15, CXorf66, SPAG8, CBLN2, H2AC14, SNX6, UTS2B, ANKRD55, OAS3, NDUFAF6, OPN1MW, PCMTD1, THBS2, MLYCD, ART3, PTPRG, SYNDIG1, FOXP3, PRRG3, ZNF226, RDH16, SLC44A5, CMKLR2, IPMK, EAPP, KY, BCL2L12, MGLL, MYL4, DPT, EFTUD2, CD1A, DEUP1, HDIP1, TMEM150C, SAMD9, COX7B, FOLR3, AOPEP, LRP10, H3-4, NUP107, MISP, ZCCHC8, NEK11, HIGD1C, NIPAL3, ARHGEF3, NYAP2, VGLL4, DYNLT3, SHC4, PACC1, FAM204A, NFYB, PALS1, PCBD1, USP51, LMTK1, KLF7, GNPNAT1, LXN, ANKFY1, CREB1, STEEP1, DRC7, LACTB, PFKFB3, RIPOR3, GLRA3, RGS14, PPIP5K2, MTO1, DNAJC24, CDKN1C, FLOT1, ZNF790, MRPL13, PHF13, WHR1, HIP1, ZNF23, IL5, MORF4L2, FOXO3, SLMAP, LYLDT1, IL27RA, ZNF622, SNW1, TMBIM1, IPO8, HSPH1, GRM7, CLCN5, SH3BP4, KCTD21, STX11, MYNN, CCNC, RPS6KA6, PPP1R3D, CRISPLD2, NAA35, SGMS1, ZNF287, RTL4, TMEM182, ANKRD6, NUP133, LRP3, IKBKE, STK31, CYB5R4, TNS1, PARP16, GSTCD, KRTAP9-3, LRIT3, LCP1, DEMA1, ZNF573, TMEM170A, ZNF821, CEP112, CARD16, PDZD8, NAT8, ADH4, SMTNL2, RNASE12, THRB, OOEP, TERB1, PTPN7, CDIN1, SCN8A, TCEA2, NDP, PLD5, ZNF550, CCL3, DEPDC4, CALN1, ZBTB26, OSBPL9, DCBLD1, GPATCH1, PKN2, LDHAL6A, MECOM, CEP170B, MBNL1, WDR45B, OSBPL10, CSNK1D, TMPRSS12, SEZ6L2, RSPH14, AP3S1, FGF19, EPPIN-WFDC6, ZNF607, SLC30A7, ACOT7, GPR85, FOXF2, ZNF608, PASK, IFNA8, DNAJC15, FAM133A, PUM2, FOXR2, SMYD3, MOB4, RAD52, TLK1, CCDC177, ZFAND4, RGPD5, AFF3, CD209, ABCA13, MS4A12, CFL1, GBP6, BORCS5, PPP2R5D, CDH12, SH3BGRL, ZNF705A, XAGE3, DCDC1, ENPP3, UBA52, PAN2, PRAMEF1, SERPINI1, IFT54, ACTG2, USP25, ADAM29, GGACT, USP45, KDM2A, A1CF, SAA2, INTS6L, CHMP1A, DIP2B, CPNE1, CNOT6L, B4GALNT1, PIGN, SPIN4, MVD, C1QTNF7, TOP1, HAGH, NT5C2, TBL2, ZNF267, SNTN, MYH9, MICU3, TMEM42, CDC42EP1, CRYBA2, GART, RFC4, TBX6, PCDHB10, CXCL17, SERPINB2, KMT2A, DNAJC27, RXFP1, RB1CC1, NEIL3, OR10W1, FAM177A1, PRSS12, DAB2IP, EIF5, PHEX, LRTM1, EXOSC1, TLCD4-RWDD3, NUMB, CHMP7, PRKAA1, CFAP251, MFAP3L, TPPP, SBDS, PICALM, MYRIP, SLC11A2, DYRK3, PCCA, FAM216A, ODAD1, MAST4, MIOS, H1-5, ELMO2, ACSM2B, AMN1, RPS26, DPP4, SCGB2A2, OVOL2, PGM1, SUPT5H, PDLIM5, MTPAP, FILIP1, LRRC43, ARPC5L, KYAT3, KLRF2, BDP1, SLC25A51, CCNB3, CCDC81, NRG1, RAD54B, EPHB1, KCTD2, ESRRB, PDX1, AIP, CCDC59, STMND1, CORO1C, MOSPD1, GNL3, FHIP1A, TMTC1, TNFSF13B, BPY2, RIPK2, GPI, ADTRP, FAM91A1, ARAP3, PPBP, AGPAT5, ACSM3, CCL15, FBXO24, ACVR1C, CEACAM3, MBD1, DMP1, SLC6A15, PPP3R1, TNP2, FHIP2A, NCOA1, N4BP2L2, POU6F2, ASB18, SESN2, ARRDC3, RAPGEF5, CCDC152, XAGE5, TMEM47, S100PBP, IST1, IER5, RUFY1, ZNF500, MGME1, AKAP6, ENPP4, STXBP6, GSS, BMAL1, MNMIP1, DTX3L, ANKRD44, PDZRN4, MYRFL, TUT4, PPP1R9A, CCDC190, NUP43, ANKRD36B, IFNK, RNF20, DNAJB6, NMNAT1, LHFPL6, VPS50, ACER3, CUL1, AHCYL1, GXYLT2, HNMT, ACSF2, MYCBP2, RAB27A, MED27, ATP1A2, ATRX, GPATCH11, NCAPH, THAP6, ARID2, RHOBTB1, RNLS, SLC16A9, ISY1-RAB43, KLF11, ERI2, LGI1, MACROH2A1, VTCN1, RBM34, PLEKHG7, CD99, ABCB5, KRTAP22-1, TMEM131, RPF2, ELAVL4, ZNF529, ODF2, CLEC4D, SDC2, TSGA13, RASL11B, FMO2, KDELR2, CDC42BPG, ARF4, NAALADL2, RHBG, SPOCK2, PSMD12, PIK3AP1, NPC1, DOCK9, HYAL4, PDHX, ATOH7, LYNX1, GPR6, GCG, ADAMTS6, MTNAP1, VMA22, SNAPC4, FAM9C, LAIR1, GFPT1, MSX1, PXN, DRC2, ZNF891, MMAA, NOTCH2, DRC3, SLC39A7, TIMP4, MPC1, ITGB6, LRPPRC, RBMX, DENND10, RBKS, ZNF706, RORA, KLHL24, C1QTNF9B, TRAK1, SYCP1, ADH5, SYNPO2, TMEM198, SH2D1B, RCVRN, RAD51AP1, CENPU, ALG13, PCYOX1L, FZR1, POMT2, PAGE1, FRRS1L, CTXN3, TERB2, RGN, PAIP2, PDE6G, HSPE1-MOB4, PITX2, ZNF518A, SLC22A24, DIPK1A, COL5A1, DMRT3, TRIM39-RPP21, ALDH1B1, LHX3, SNTG1, GARNL3, EIF4ENIF1, TSC1, GPATCH8, KRTAP27-1, PROS1, NIFK, SHISAL2A, CNPY2, VAMP8, CEL, PIK3CG, C5orf47, UBR5, RFTN1, SRA1, FERRY3, DPH7, RAB18, SH3D19, TIMM22, MLLT1, TPD52, TNFAIP8, EFNB2, PDGFD, GPAT4, SPMIP9, TLE1, NHEJ1, C4B, UTP14A, TSPAN32, ZNF200, ATG10, SLC22A15, SELE, KIF14, FLRT2, TDRD5, ANP32B, CNDP1, KCTD1, CYB561, TKTL2, PWWP2A, KCTD16, DAB1, SSBP3, PARP4, SPARCL1, RIC8B, FN1, NDUFS7, TBC1D32, PHAX, OTOL1, PRR23B, VSIG10, ACTRT3, SALL2, ROBO4, TMEM39A, NDUFS1, ADD3, SPECC1L, STXBP5L, C22orf42, HSD17B11, ARHGAP6, BTN1A1, AGTRAP, KASH5, ARHGEF33, MAT1A, ZCCHC14, NPM3, PET117, OAS1, P2RX2, ZC2HC1C, OR4M2, MAGOHB, MYBBP1A, OTUD6B, POLR3B, WNT5B, RBM14, SUCLA2, NADSYN1, PCGF6, KLRB1, SLITRK4, SLCO1B1, FSTL4, FOXN2, LSM14A, UTRN, ASPN, SRPK2, GSPT2, LRRC36, TFPI2, P4HB, RAD51AP2, RAB24, RIOK2, EPDR1, PCDH18, ZNF141, PRKACB, DSCAM, KANK2, ZNF780B, SKP1, KLF8, RGPD8, EID2B, FAM162B, DDX27, ALAS1, SNCA, TMEM67, DDX42, RAB5B, RHBDD1, ARHGAP36, GPR19, ENY2, KCTD13, SPCS2, PSMC3, STK33, NSD2, MGST3, RBPMS2, ANP32D, FAM171A1, CNBD2, CDKN2B, PC, FBLN1, OPN1LW, MTCH2, MAK, BCL2L10, BIVM, TCF25, CSMD3, LRTM3, CWC27, FKBP3, UBR1, FDXACB1, YJU2, AXL, PPIL1, PDE5A, ZNF506, RAB3GAP2, RTCB, PIK3R5, USP16, NTRK3, DEFB124, GRM6, CUBN, SPAG17, SF3A3, IVNS1ABP, GABRG1, DNAJB9, MYO1A, FAM78A, SETX, TOX3, ZNF800, SATB2, RAB5A, RASGRP3, AQP9, AREL1, PACRG, AFG1L, MAPK9, CASZ1, NOL10, OR51E1, CARF, DECR1, LIMS1, ODF1, ELP2, ZRSR2, RNASEL, TMEM50B, RBM4B, ATF7, ERCC6L2, FAM43A, U2SURP, LMNA, FEV, HDDC3, YLPM1, KCNK9, CSF2RA, CNPY1, PRLHR, GIPC2, GRHL3, SSX3, KLHL38, SEMA6D, DRC12, OR2T6, ADCY6, OR5T1, MARK1, EXOC5, LSMEM2, PDSS1, ADAMTS8, PRKCSH, OTUD1, WASHC4, FKBP7, ITPRID1, FAM133B, KCNT2, PPM1A, SLC5A6, GIMAP8, TP53I3, ZBTB37, PLD1, DPY19L2, SNX4, CENPQ, STRADB, SLC35A5, PDSS2, KRT72, ATP6V1E2, CADM1, ALDH3A2, CBX5, IFI6, CALCRL, SDR42E1, AADACL2, POLR2C, MISO1, EAF2, ADSL, MED30, MAP3K9, CYP51A1, H2BC5, EFS, POLR3H, KPNA1, FNDC3B, UBE2Q2, NEDD9, TSPAN1, PHF6, SAA1, EPHA4, GNE, PREPL, CENPN, RAG2, NONO, HDAC9, DENND5B, ME2, ACTN1, MORC4, JPH1, PDIK1L, STIP1, HRH2, CCDC32, CCDC28A, MTCL3, FSHR, ANLN, CABP1, KCNN4, FTH1, AJUBA, MAGT1, RCAN2, AASS, PRDM8, GANC, ATE1, MED24, ZNF732, TAF12, KLK15, THADA, CCNL2, ATPSCKMT, CHODL, CEBPA, KIF5A, MACO1, NAIP, PEAR1, BMP5, GPRASP2, GDAP2, CRISP3, HEATR9, USP27X, RCOR1, HERC1, ISLR, UNC50, PRDM13, PARP8, TMEM217, PLAC8L1, CENPP, CTRB1, TNPO3, VPS9D1, LRRTM2, SAMD3, PABIR1, RPS9, DMPK, DLEU7, OXR1, CD160, MARS2, AK2, COPZ2, AAR2, NUDT21, IFT52, PTPN5, SLC4A3, GPSM2, ANXA11, FOXD4L1, RASL12, SIX3, MYO1C, MARK4, PRORP, CDC27, VEZT, LUM, SLC25A52, CIPC, PTTG1, RMP64, GREB1, PSMC2, PRKD1, CHAMP1, MESD, FMO3, SUN3, COG1, AUH, ASB6, FBXO43, ZNF517, SLCO1A2, RBM5, NCAPD2, GPR158, GPR176, ERCC6, C20orf96, RTF1, COTL1, TRUB1, COX4I1, NTNG2, SH3RF3, ZFP36L1, WFDC8, PRRT3, PSD2, SLC4A5, SYDE1, DENR, MTHFD1L, OR10H1, ELP6, IL2RA, DTNBP1, UMPS, MS4A1, ERVMER34-1, OR2W1, C6orf62, OR52B6, FHL1, SLC8B1, SSX2, PLTP, CCDC88A, STX12, TBX5, STS, PLAC8, B3GALNT1, COPS5, KCNK2, SLC4A8, NISCH, SEL1L2, SCRN3, DDX55, ATP4B, PBRM1, SLC39A9, ATOSB, CNKSR1, KLHL13, MRPL48, APRT, RNASEH2B, GRIK3, EPHX3, SYNJ2, VAMP1, ARMCX5, ARHGAP15, C12orf60, CERS5, SUPT20H, SORCS2, CYP8B1, CUTA, ALOX15B, LPO, PRAP1, RGSL1, HTRA4, SLC25A42, SYF2, APBA2, CCR5, TOMM34, UPK2, MYO19, DAW1, SPTSSB, RGS17, PPP1R13L, TPM1, SEC22B, SCMH1, KIF18A, TP53I13, ALG8, SCYL2, HUS1, PLA2G4A, CDC37, ATP7A, OMD, IQGAP1, MGAT4A, ATR, KL, BPNT1, USP53, SSB, GPC3, PGLS, SLC18A3, RIMBP2, MARK2, ANKRD36, GON4L, POLR3E, PDK3, KPLCE, NOSTRIN, COX6A2, UCHL5, GATAD2A, SMIM5, CCDC174, MTSS1, QDPR, ATP10D, NCOA2, PHF8, SPAG1, NFRKB, LEKR1, CBFA2T3, PGBD1, OGFRL1, RASSF5, MOB1B, ARCN1, SRSF6, RHOJ, UBTD2, SH2D1A, DACH1, HK2, ELMO1, HAL, TOP3B, ARFIP1, NDUFAF4, DDX60L, MAN1A1, LEUTX, PIMREG, WDR7, MIS18BP1, TBX20, KRTAP24-1, DOK5, SCARB2, RILPL2, PHTF1, HP, BMAL2, CRYGS, NFXL1, STX7, LMO4, FAM13C, YWHAG, TMEM176B, NPTN, SFXN5, PKP1, MAP7D2, CHIC2, WIPI2, RD3, TK1, HSD17B8, TPP2, KIAA0513, VAT1L, NNT, GP6, CUZD1, VRK2, PGAP4, RSPO1, UGT1A9, CDC42EP5, SSX4B, PDE9A, GSTM2, SCN11A, SIM1, RGS2, RDX, CYRIB, ZNF792, MCM9, PFKM, RHOV, MED1, PDK4, COBLL1, ANKAR, MCM8, DNAAF6, TES, HSBP1, MAGEA9B, FBXO32, TMED10, SLC24A5, ADGRL1, TAL1, VNN2, TEDC1, NAE1, SH3BGRL2, DICER1, TMEM200A, S100G, RAB40B, UTY, FNBP1, ADNP2, DNAI2, SCUBE3, SSX2B, FAM184B, CMTM7, NADK2, DAAM1, IL4R, ARHGEF37, RGR, RASGEF1A, LMTK2, TGDS, L1CAM, MIGA1, PARD3, ZFP36, GMPS, OSBPL2, IFIT2, DNAI4, RAPGEF6, ATP11C, LRRN1, PSTK, EPPIN, LAMC1, OTUB2, CACNA2D1
Column: 204_2018_2170_MOESM1_ESM.xls-Tabelle1-Unnamed_8
Caption: Supplementary material 1 (XLS 471 KB)

Paper: PMC5882643 (part 1 of 2)
